Paper: PMC3766266 (part 94 of 105)
Gene lists read by software from the paper's tables and supplementary files (Rummagene). Names were converted to human gene symbols, whatever the organism studied; row order is not kept.

Column: 1476-4598-12-70-S6.xlsx-c2_all_v3_1_symbols_7ARACNE_FAe-Unnamed_561
Genes (102): ACVR1, ADD1, ADI1, AKR1B15, AMMECR1, AP4S1, ARMC9, ASNS, ATP5PB, BACE2, BIRC2, C1orf52, CBFB, CD164, CD59, CD74, CDYL, CHEK2, CHRND, CLCN6, DHRS11, DRAM2, DST, EFHC1, EIF4G2, ENPP2, EVL, EYA4, FAM107A, FBXW8, FGFR1, FRMD4B, GBX2, GFRA1, GPR157, GRAMD2A, GSTA5, HES2, HFE, HIPK3, HMGB3, HSD17B12, HSP90AA1, HTR3A, IL20RA, JADE1, KAT2A, KIAA1671, KYNU, LSAMP, LTBP2, LYPLA2, MAGOHB, MAPRE2, MPST, MYO19, NEMP1, NLN, NMNAT3, NPY1R, NSF, OAS2, PAK6, PALB2, PCIF1, PCK1, PDE1A, PER1, PGRMC1, PHF11, PLET1, PLIN2, PPM1E, PSMB1, PTGFR, RAB21, RAPGEF6, RHOA, RIN1, RTP4, SALL3, SET, SLC18B1, SNRNP40, SOS2, SRSF3, STRA6, TEDC2, TLX3, TOM1L1, TOMM22, TRIP10, TTC22, TUBB4B, TXNDC15, UTRN, VOPP1, WARS2, WDR54, ZBED8, ZIC4, ZNF322

Column: 1476-4598-12-70-S6.xlsx-c2_all_v3_1_symbols_7ARACNE_FAe-Unnamed_562
Genes (103): AARS2, ABI1, ACER2, AIPL1, ANK3, ANKRD36, AOPEP, APC, ARFGAP3, ASXL2, ATG4A, BCL7C, BMP4, CAPN15, CARS1, CBR3, CBX1, CBX3, CCDC71L, CD302, CEMIP, CHAF1B, CIMIP2C, CLDN3, CLIP4, CRK, ENO2, EPB41L3, ESPN, FAH, FAM171A1, FFAR4, FGF7, FRMD4B, GABBR1, GABPB1, GLRX3, GMFB, GYPC, H2AC7, HCN4, HLA-C, IL2RG, KCNMA1, KDSR, LMNB2, LOXL4, MARCO, MEAF6, MRPS33, MTAP, MUC17, NGB, NME3, NOG, NPY2R, PADI4, PDE2A, PDK1, PHF19, PIGB, PITPNB, PPT1, PRPF38A, PRSS21, PSMB2, PTRH2, PUM3, PYGL, RAB1A, RALGAPA2, RAP2A, RLF, RPL32, RRBP1, SIGMAR1, SIRT1, SLC25A14, SLK, SNRPA, SNRPB, SOCS2, SPRR1B, SRPK1, STMN1, STXBP3, TEDC1, TGFBI, TMEM200B, TMEM50B, TRADD, TREML2, TRIO, TRPA1, UBA2, UQCRB, VEGFB, WDR11, XPO4, YBX1, ZDHHC11, ZNF621, ZNFX1

Column: 1476-4598-12-70-S6.xlsx-c2_all_v3_1_symbols_7ARACNE_FAe-Unnamed_563
Genes (101): ABCA8, AIFM3, ALDH5A1, AQP1, BMI1, CABP7, CBLN1, CBX4, CCL2, CCT2, CFL2, CHLSN, CHMP1A, CIP2A, CKMT2, CLDN9, CLIC4, CLIP1, CNPY2, CSNK2B, CYP2D6, CYTIP, DCAF11, DDX21, DLGAP2, EAF1, ECHDC1, EMG1, EPOR, FAM13A, FAM227B, FDX1, FRAT2, FZD1, GCFC2, GCH1, GMFB, GOLGA6L9, GPANK1, GSR, HK2, IZUMO1R, KBTBD6, KIFAP3, LONP2, LRP10, LRP2, MAF, MSRB1, NAA30, NAA50, NPBWR1, NPY5R, NSMAF, OSER1, PAFAH1B2, PAFAH2, PAK3, PDE3A, PIP5K1C, PLEKHA1, PMPCB, PPM1E, PPP1R15A, PSMB3, PYCR1, RAB11FIP1, RABIF, RBM26, REV3L, RGS9BP, RPS15A, RPS19, RPUSD2, SCYL1, SDC3, SH2D4A, SH3YL1, SIRT1, SLC39A7, SMS, SPATS2L, SUB1, SUOX, SYNE2, TACC3, TAF9, THEMIS2, THRAP3, TRIL, TSC22D1, TSPO, TST, UBA3, UBR5, UBR7, USP16, WASL, YAF2, ZBTB6, ZFYVE9

Column: 1476-4598-12-70-S6.xlsx-c2_all_v3_1_symbols_7ARACNE_FAe-Unnamed_564
Genes (103): ACOX3, ACTR1B, ADA, ADAMTS14, ADAMTS2, AK1, AKR1C3, AMBRA1, ARL6, ARTN, BRCC3, C3orf70, CDK1, CDKL5, CENPI, CNOT9, CREB5, CWF19L2, DEGS1, DGCR2, DLGAP5, DNAJA2, DYNC2I2, EAF1, EHBP1L1, EPRS1, F2RL1, FASTKD3, FCGR2A, FGFR3, FOCAD, FRMD4B, FRMD6, FZD2, GHRH, GNAI1, HIKESHI, HLA-DRA, HLA-DRB3, HMX2, HOXC6, IL15RA, INAVA, INHBA, INO80C, IP6K1, IVNS1ABP, KCNK15, KLF10, LOX, LYVE1, MAGOHB, MATN2, MRI1, MS4A6A, MYO1G, NEDD4, NFKBIA, NOL12, NRAS, OFD1, PACSIN2, PAPPA, PCDHB11, PDE3B, PDRG1, PIGB, PPOX, PPP1R10, PRDM12, PRIM2, PSMB4, PSMD12, PTGER4, PXDC1, RFWD3, RGS12, SAP18, SAV1, SCAMP3, SERPINH1, SERPINI2, SH3RF1, SKIC8, SLFN5, SPPL2A, SPTBN1, SRPK1, STAT1, STXBP1, TASOR, TEX2, TGIF2, THAP10, TNFRSF12A, TRAK1, TUBB6, UCP1, USP10, WASF2, ZNF260, ZNF35, ZSWIM3

Column: 1476-4598-12-70-S6.xlsx-c2_all_v3_1_symbols_7ARACNE_FAe-Unnamed_565
Genes (102): ABT1, ALDH1A1, ALOX15, AP4M1, ARFIP2, ASCL1, ATP6V0A2, BANF1, C1orf21, CCL24, CD44, CHRDL1, CIAPIN1, COA6, CROT, CRYL1, CSE1L, CSTF2, CTR9, CUL4A, DDIT4, DEGS2, DIO3, DLAT, DMD, ELL2, EME1, EN1, EXOC5, FCER1G, FNDC3B, FUCA1, GLIPR1, GNG12, GPRC5A, HACD1, HMGA1, HOMER1, HOXC6, HTRA2, IDH2, IL32, ITGB4, ITIH5, KAZN, LINGO1, LPCAT1, LYPLAL1, MAFF, MALL, MPHOSPH10, MXRA7, MYBBP1A, MYO19, NCCRP1, NDC80, NDUFB6, NTS, OXTR, PDE4B, PDE7A, PIAS2, PPP2R2D, PRIM2, PRPF40A, PSMB5, PTGER3, RBMS1, RDH16, RPL27A, RSAD2, SAFB, SAMSN1, SCGN, SF3B1, SLC22A4, SLC24A4, SLC29A1, SLC2A10, SLC66A3, SLC7A5, SLC7A6, SLCO5A1, SMARCD3, SNF8, SP2, SPIB, SSPN, STK24, SULT1C4, SYDE1, TGM2, THYN1, TMCO1, TMEM200A, TNFRSF21, TRAPPC5, UBA2, WFDC1, WNT16, YBX3, ZNF106

Column: 1476-4598-12-70-S6.xlsx-c2_all_v3_1_symbols_7ARACNE_FAe-Unnamed_566
Genes (103): ABCD2, ACLY, ATL2, BCOR, BTN1A1, CALM1, CANX, CD5L, CENPC, CHMP4B, CLIP1, CREBL2, CRIP2, DCLK1, DCP2, DNAJB14, DPH5, DUOX1, DYM, E2F8, EIF2AK1, EMC3, FOSL1, FOXG1, FRAT1, GATAD2A, GGT1, GJB3, GPR37, GSS, H2AC12, HIVEP2, HPN, HPRT1, IDO1, IMMP2L, ING1, INPP4B, INSYN2A, ITSN2, KCNA5, KCNK6, KCNQ3, KIAA1671, KLB, LAMC1, LCOR, LSM1, MAP3K2, MAP3K9, MBOAT7, MCM3, MGAT4A, MIPEP, MKX, MRAP, MYBPH, MYD88, NAB2, NCOR2, NSF, NTSR1, NUDCD2, OLFM1, OSBPL10, PCLAF, PDE3A, PDE4C, PEX2, PIGU, PPA1, PPDPF, PPM1E, PPP3CA, PRDM2, PRIM2, PRPF40A, PRPS1, PSMB6, PTPA, RAMAC, RASGRP1, RNF11, RRAD, SEC14L5, SENP2, SLAMF8, SLC25A10, SLC29A2, SOCS4, ST7L, TAMALIN, TCF12, TFAP2E, TIAL1, TMBIM6, TNXB, TUBB6, USP11, USP47, VSIG2, ZMYND19, ZNF697

Column: 1476-4598-12-70-S6.xlsx-c2_all_v3_1_symbols_7ARACNE_FAe-Unnamed_567
Genes (104): AK3, AKT2, ALG1, ANGEL2, ARPC3, ATP5MC1, BABAM2, BRD2, C9orf78, CASC3, CBX2, CCDC134, CCT6A, CEBPA, CELF2, CEP20, CEP55, CHEK2, CLASRP, CNEP1R1, COL4A1, COX6C, COX7A2L, DHX57, ELOVL3, ERCC6L, EWSR1, FAT1, FCGR3A, FGD4, FIRRM, FKBP1B, FOXN3, GALNT3, GAS2L3, GATB, GNAQ, GPCPD1, GTSE1, H2AC6, HAGH, HMGN4, HOXB5, IPO5, ITPRIP, KCMF1, KCND1, KDM5A, KIF19, KLHL27, LARS2, LAYN, LHFPL6, LMTK1, LRRC8C, LXN, LYPLA1, MAL2, MAZ, MFSD6, MGA, MKKS, NDC80, NMT1, NR2F2, OGFOD1, OPRD1, P2RY14, PDE4D, PLEK2, PLK3, PNISR, POLA1, POLR2J, PPIH, PPP1R3D, PRKD3, PRPSAP1, PRR7, PSMB7, PURB, RABEP1, RAC2, RBM3, RFC1, RIOK1, RND2, RPS25, SEC61G, SGPP2, SIX3, SLC13A5, SLC43A3, SLK, SSBP2, SUB1, SUPT3H, THBS2, TMEM106B, TMEM150A, UGT8, XRCC3, ZBTB41, ZFYVE1

Column: 1476-4598-12-70-S6.xlsx-c2_all_v3_1_symbols_7ARACNE_FAe-Unnamed_568
Genes (100): ABCE1, ALKBH1, APOO, ARL6IP4, B3GLCT, BBS10, C4orf46, CAMK2G, CAMK2N1, CCNY, CCT5, CDKN1B, CENPA, CFAP141, CFAP221, CHIC1, CIITA, CLASRP, DEPDC1, DIAPH1, DNAJC1, DUSP1, ECPAS, EED, EHD3, EPHA3, FGF7, FKBP14, FRMD1, GBE1, GNPAT, HEXIM2, HMOX1, IFT80, IMPA1, ITGA5, KANSL1, KCNH2, KIF3B, KLHL13, KREMEN2, LARP7, LHX5, LUZP1, MASP1, ME1, MS4A7, MSLN, MTA1, MUC20, MYB, N4BP2L2, NEFH, NFE2L3, NHP2, NIN, NONO, NOVA1, OPRK1, PDE4A, PDE7A, PI4K2A, PLAC1, PLEKHA5, PNRC2, PPP1R42, PRKAA1, PRR15, PSEN1, PSMB5, PSMB8, PTPN13, RASSF1, RBX1, RECQL, RPS6, RPS6KB1, S100A6, SCCPDH, SCNM1, SGMS1, SLC5A6, SLC6A1, SMARCE1, SNRPB, SPIN2B, STON1, SYNJ2, TAGAP, TMEM14A, TRAK1, TRIP4, TRMT10C, TTYH1, TYSND1, UBE2S, UFD1, UTP25, ZIK1, ZNFX1

Column: 1476-4598-12-70-S6.xlsx-c2_all_v3_1_symbols_7ARACNE_FAe-Unnamed_569
Genes (97): ABTB2, ACSM3, AGK, ANKRD36B, ANXA4, ARHGEF7, ARID4B, ARRB1, AUP1, BAGE, BCL2L13, C11orf71, C2orf76, CAP1, CBX6, CCDC50, CCL5, CCNT2, CDC42EP4, CDK2, CEP128, CLDN10, CLGN, CLN5, CPNE1, CTH, CYB561D2, DCLRE1A, DHPS, DIO2, DMAC1, DNMT1, EBPL, EIF2AK1, FKBPL, FOXJ3, GAL3ST1, GBA1, GBP3, HMGCS2, HOXB2, IGFBP4, ING2, IQGAP2, ITM2A, ITPRIP, KCNAB2, KCTD12, KIF20B, KLHL24, LIN9, MARVELD1, MCAM, MMEL1, MSLN, MTRFR, MXI1, MYO5C, NDUFAF7, NOD2, OGFRL1, OPRL1, OTULINL, PCGF3, PDE8A, PEX13, PRKCE, PRMT5, PSMB9, PSME3, PTN, PTP4A3, PTPRE, RALBP1, RIOK3, SLC30A7, SLC47A1, SLC6A20, SNRPD2, SPIN4, SRSF2, SSC4D, STAU2, STK3, TIMMDC1, TIPIN, TNFSF10, TRIM2, TSC22D2, TSG101, WDR31, WNT5A, WSCD1, ZBED11, ZBTB24, ZBTB7A, ZNF101

Column: 1476-4598-12-70-S6.xlsx-c2_all_v3_1_symbols_7ARACNE_FAe-Unnamed_570
Genes (98): ABHD14B, ACP3, ACTN4, ALX1, ANXA9, ARL6IP6, ATP6V0E1, BMS1, BORA, BUD23, C1D, CALM1, CALM2, CCDC77, CCKBR, CCNA1, CCR2, CDCP1, CDK5R2, CDKAL1, CECR2, CENPF, CEP170B, CHEK2, CHMP1B, CHP2, COL2A1, COPS7B, CSRP1, CYP11B1, CYP26C1, DAB1, DBT, DDX3X, DNTTIP1, E2F5, EID1, EMC7, EPAS1, ERRFI1, FIBCD1, FXYD1, GEMIN4, GMPPB, GPR15, HAT1, HILPDA, HNRNPR, HSH2D, ICMT, IMPACT, LAMTOR3, MAN1A1, MANF, MARK3, MSH3, NCR3LG1, NDUFA5, NISCH, NSL1, NUDT21, OPRM1, ORC4, OS9, PAXIP1, PBX3, PDE1B, PDE2A, PHC2, PKM, PLS1, PLXNB3, PRSS8, PSAT1, PSMB10, RBKS, RBP7, REEP1, RUFY3, S100A11, SCAF4, SDC1, SOAT2, SORT1, SP100, STON2, TRA2A, TTF2, UBE2D3, UBR7, USP27X, VAV1, WIF1, YARS1, YY1, ZBTB3, ZER1, ZNF329

Column: 1476-4598-12-70-S6.xlsx-c2_all_v3_1_symbols_7ARACNE_FAe-Unnamed_571
Genes (100): AKAP13, AP3S1, APBA3, AQP8, ARFRP1, ARID2, C14orf132, CDK1, CHML, CNIH1, COL2A1, COMMD6, CPM, DDX3X, DIAPH3, DISP2, EFHC1, EHHADH, FAM162A, FOXN3, GAGE8, GCLC, GHR, GLRX5, GTSE1, HADHB, HAT1, HEXIM2, HNRNPF, HNRNPLL, HTRA2, INPP5A, IRX3, ISG20, KCTD12, KHK, KIF15, LYRM9, MACROH2A1, MAFB, MAP3K5, MAP3K9, MMP1, MMP9, MRPL12, MRPS15, MTARC2, MZT1, NAA10, NAGS, NDC80, NECTIN4, NOP14, NPY1R, OR1D2, OSBPL3, PDPK1, PHAF1, PIGF, PLAAT4, PLEKHA1, PPP1R21, PREPL, PSEN2, PXDN, QSER1, RAB11A, RABGGTB, RASSF8, RFX5, RNF2, RPRML, RPS27A, S1PR1, SETMAR, SGK2, SH3PXD2A, SIGLEC15, SIRPA, SNAPC3, SORL1, SQSTM1, SSBP2, SSR4, SSTR2, STS, SUZ12, SYNE1, THRSP, THY1, TJP2, TMED10, TMED5, TNFRSF19, TPK1, TRAF1, UTP4, VASN, WDR75, XAF1

Column: 1476-4598-12-70-S6.xlsx-c2_all_v3_1_symbols_7ARACNE_FAe-Unnamed_572
Genes (98): ATRNL1, BAIAP3, BAP1, CACNG1, CAPRIN1, CARD8, CASP8, CCDC93, CCL17, CCL7, CCNA2, CENPL, CENPU, COL1A2, COX16, DCXR, DSE, DTNA, EEF1E1, EIF3E, ERCC6L, EVA1A, FAM3C, FBXO34, FECH, FNTA, FOXE3, FUCA1, GDPD1, GEMIN6, GNG12, GPR68, HAGH, HELZ2, HIVEP2, HTR2C, IL4R, IRX1, ITPKA, KIF11, LAD1, MAB21L4, MALL, MED1, MITD1, MKI67, MTX1, MYO1B, NABP1, NBPF4, NDUFA3, NDUFS1, NPFFR2, NR0B2, NTRK3, NUBP1, NUP93, OR1F1, PCDH11Y, PDC, PDYN, PJA2, POLN, PRPF40A, PSMC1, PTGER4, RALGPS2, RFC4, RPA3, RPS23, RSL24D1, S100A8, SCRN3, SERBP1, SERPINB3, SKA2, SLC16A4, SLC30A3, SLC35D2, SLC71A2, SMNDC1, SNRPA, STOML2, STX18, TBK1, TCOF1, TM6SF2, TMBIM1, TMC4, TRIM8, TXNDC9, UCP2, USP30, ZBTB35, ZBTB8A, ZCCHC14, ZNF512B, ZSWIM8

Column: 1476-4598-12-70-S6.xlsx-c2_all_v3_1_symbols_7ARACNE_FAe-Unnamed_573
Genes (98): ABCC4, ACSF2, ALCAM, ALX3, APOBR, ARF3, ARHGEF6, ARHGEF7, ARIH2, BCL7B, BDH2, BICC1, BORCS7, C1QTNF7, CATSPERB, CCDC107, CCL20, CD164, CD164L2, CD9, CDC7, CENPE, CHUK, CLK1, COL5A2, COX8A, CUTC, CYC1, DISP3, DPH1, ERC1, ESAM, EXOC4, EXT2, FAM111A, GHRL, GHSR, GPT2, HBEGF, HGD, HOPX, HOXA10, HSPA13, HSPA4, KDM6B, LARP4B, LCAT, MAP4K5, MAPK6, MEN1, MKNK2, MLKL, MPEG1, MRPL51, MUC13, NCAPH, NME7, ODC1, OR2C1, PAX8, PCLAF, PCSK6, PGK1, PHLDA2, PIGL, PRPS1, PSMC2, PTGFR, PTPA, PUS7, QKI, RBBP8, RPL37A, SCNN1B, SHOC2, SLC7A9, SOCS5, SORBS3, SPAG5, TAGLN2, TALDO1, TBX2, TCF4, TDG, TG, TM9SF3, TMEM187, TRAPPC2L, TYW3, UBXN2A, UNCX, USP6NL, YIPF1, YWHAZ, ZNF566, ZNF599, ZNF83, ZSCAN26

Column: 1476-4598-12-70-S6.xlsx-c2_all_v3_1_symbols_7ARACNE_FAe-Unnamed_574
Genes (96): ABCB8, ABL1, ACADM, ACTN3, AHNAK2, AHSA1, ARPC2, ASB1, ATXN3, BMS1, C6orf120, CD19, CD44, CHAF1A, COL9A2, CSRNP2, CTNNBIP1, CYP27A1, CYTH3, DCLK1, DCLRE1B, DHRS1, DLGAP2, DYNC1I1, EIF5B, EMP2, ENDOD1, EPB41, EVI2A, FANCI, FNBP1, GIPC2, GNG13, GYG2, H2AC25, H4C9, HOXD13, ICAM1, KNSTRN, L3HYPDH, LAMP3, LPL, MAGOH, MAP3K14, MAST2, MBOAT2, MCL1, MEGF11, MMD, MRFAP1L1, MSN, MYO1A, NEDD4, OR3A1, PDE4DIP, POLR2G, PPM1E, PRMT1, PSMC3, PSMD6, PTDSS1, PTN, PTPN21, QSOX1, RACGAP1, RARG, RASSF9, RBM43, RNASE2, RPP25L, RUVBL2, SACM1L, SEPTIN10, SKA1, SLC39A13, SNRPF, TBC1D31, TEF, TFB2M, TGIF1, TMEM14A, TMEM97, TP53INP1, TUBA4A, TUFT1, TXNIP, UBE2C, UBR1, UCN, UHRF1, URM1, WDR4, WTAP, XPA, ZCCHC14, ZNRF1

Column: 1476-4598-12-70-S6.xlsx-c2_all_v3_1_symbols_7ARACNE_FAe-Unnamed_575
Genes (97): ABCB10, AFF3, APOBEC1, ARHGAP1, ARL6IP4, ATP1B2, ATP5MC1, AXL, BCLAF1, BMP2K, C5orf34, CCNF, CERKL, CHEK1, CHKA, CLDN9, CRLF3, CYP51A1, DAPK3, DCAKD, DDX5, DEPTOR, DHX33, DNAI1, DOCK9, DTWD1, ENTPD3, EPHA4, EREG, EXOSC2, F3, GDF15, GGA2, GPC5, HRNR, IDNK, IFIT5, KLHDC2, KLHL10, LGALS1, LGALSL, LYPD6, MOAP1, MOCS3, MRAP, MRPL32, NCEH1, NDUFB3, NDUFS7, NEDD4L, NFKB1, NKAIN1, OR3A2, OXR1, PENK, PFKFB1, PGS1, PHLDB2, PLEKHG1, PMM2, POLD3, PRKCA, PRXL2B, PSMC4, PURB, RBM12, RFWD3, RHOBTB3, RILPL2, RNF182, ROPN1L, RPA1, SAP130, SCP2, SELENOW, SFR1, SGMS1, SGMS2, SGPL1, SLC60A1, SMO, SRD5A2, SRF, STYK1, TANK, TIA1, TK2, TLL1, TMEM97, TOM1L1, TPRG1L, TTPA, WASF3, YWHAZ, ZHX2, ZNF281, ZNF48

Column: 1476-4598-12-70-S6.xlsx-c2_all_v3_1_symbols_7ARACNE_FAe-Unnamed_576
Genes (98): ABAT, ADGRA2, APCDD1, ARFGEF2, ARHGEF2, ARL15, ASF1A, ASPN, BMERB1, CABP7, CASK, CCNE1, CDCA3, CGAS, CMA1, CPNE7, CTSL, DDOST, EIF2B3, FCER1G, FLI1, FNDC4, FUT9, GCLM, GFM2, GLRX3, GPM6A, GPRC5B, GTF3C3, GUCY1A1, HNRNPLL, HOMER2, HOXB7, HPCAL1, HPDL, HSPA6, IFIT5, ITGA2B, JUN, KHDRBS3, KIF11, KRT31, LCP2, LIMA1, LXN, MADCAM1, MAP3K5, MNX1, NDFIP2, NDUFS6, NFX1, NMNAT2, NONO, NUP205, ORC3, OXT, PAQR5, PAQR7, PF4, PFKFB2, PHF5A, PITPNM2, PMFBP1, PMP22, POPDC3, PPIC, PPP1R26, PSMA5, PSMC5, PTPN14, PTTG2, PWP1, RAB31, RAB38, RDH10, RDH13, RNF6, SERPINA6, SNAP23, SOX6, SUGCT, SULT4A1, SYTL4, TMED4, TMEM229B, TSPAN6, TUBA1C, UBE2S, UBE2T, UBR7, USP40, VDR, VIM, VOPP1, YTHDC1, YWHAZ, ZER1, ZNF771

Column: 1476-4598-12-70-S6.xlsx-c2_all_v3_1_symbols_7ARACNE_FAe-Unnamed_577
Genes (97): ABCC4, ACSL4, ACY1, ARHGEF17, ARRB1, B3GAT3, BCL10, CALY, CAMK4, CARHSP1, CCDC71, CDH7, CDK5, CENPK, CLMN, CNOT11, COX14, CYB5R1, CYP3A5, DNASE1, DOLK, EFNA3, ELOVL3, ENPP2, ETF1, FAM111A, FAM120AOS, FAM131B, FGA, GABPB2, GNA13, GSTM3, HOXB6, HSPA13, IDS, IGFBP2, KIDINS220, KLK6, LAMP2, LMBR1L, LMO1, LOC728392, LRPAP1, MAPK4, MBTPS2, MPP4, MRPL47, NDUFAF7, NOX1, NR4A3, OR4F16, OXCT1, OXTR, P4HA2, PIK3CA, PIK3CG, PITPNM1, PITX1, PLCL2, POLD1, POMGNT2, PPP1CA, PPP2R2A, PRKAR1A, PRKX, PRPS1, PSMC6, PTK6, PTPN1, RAB31, RBBP4, SAMD9L, SKI, SLC51A, SPOP, SPRR1B, SRI, SRSF1, SRSF11, TACC2, TMPRSS3, TOP1MT, TRIL, TSHZ1, UHRF1, USPL1, VCL, WRAP73, XRCC4, ZIC1, ZMYND11, ZNF174, ZNF281, ZNF512, ZNF518A, ZNF668, ZSCAN21

Column: 1476-4598-12-70-S6.xlsx-c2_all_v3_1_symbols_7ARACNE_FAe-Unnamed_578
Genes (95): ANAPC15, ANLN, AQR, ARID1A, ARMCX2, ARRDC2, BAZ1B, BBS7, CADM1, CCDC80, CCL27, CEBPA, CEBPB, CIAO2A, CLDN3, CSRP2, DEPDC1B, DPYSL3, EIF2S2, EIF3L, ERBB2, ESR2, F2RL1, FAM110C, FGF14, FNDC3B, GABARAPL2, GID8, GJA3, H2BC12, HELLS, HLA-B, HYAL1, IL33, ITSN1, KAT2A, KIF5B, KLF3, KLHL32, KLHL35, KRT36, LGALS8, LGALSL, LRRC8D, MAGED1, MCM4, MINK1, NAGS, NCEH1, NHLRC2, NIBAN1, NPB, NR4A3, P2RY1, PAFAH1B2, PCSK6, PHF7, PHLPP1, PIGG, PIK3CG, PKMYT1, PKP4, PLPP6, PNPO, POLR2I, PPA1, PSMD1, PSMF1, PTPRN2, RAB6A, RAP1A, RAP1GDS1, RPA2, SERPINB8, SLC12A4, SLC12A7, SLC2A13, SNU13, STXBP6, SUMO2, SYNGR4, TCF19, TF, TGFB1I1, THBS2, TIPARP, TLE4, TMEM97, TRIOBP, TXNL4A, UBE2D3, WDR83OS, WNT2, ZNF184, ZNF367

Column: 1476-4598-12-70-S6.xlsx-c2_all_v3_1_symbols_7ARACNE_FAe-Unnamed_579
Genes (94): ADGB, ALAS1, ANKRA2, ANXA7, AP1S1, ASAP1, ATG2B, BCL2L13, C16orf78, CA11, CAMP, CD79B, CENPE, CENPV, COL4A1, CPNE8, CSRP2, DUOXA1, EGR4, EIF3J, ELMO3, ELSPBP1, EOGT, EPS15L1, ERCC4, EXOSC4, GGT5, GRHL1, GSTT1, HDC, HMGA2, HNRNPU, IFT25, IRX4, ITGA2, KLHL22, L2HGDH, LBX1, MAD2L1, MCM6, NBL1, NDST1, NMRK1, NPM1, NXT1, P2RY2, PBX1, PDCD6, PDIA5, PDLIM5, PER3, PIK3R1, PRR3, PSMA5, PSMD2, PSMF1, QTRT2, RAB5B, RAD21, REV3L, RFK, RNF13, RTF1, RTN1, SCAND1, SLC35A2, SLC4A7, SOWAHC, SOX4, SP3, SRI, SSR3, STK3, SUSD6, TAF4, TIPARP, TK1, TMED5, TMEM132B, TMEM160, TMEM181, TMEM222, TOP2A, TRIAP1, UBE2H, UTP18, VPS41, VWA3B, ZBTB1, ZC3HC1, ZFHX4, ZNF600, ZSWIM6, ZXDB

Column: 1476-4598-12-70-S6.xlsx-c2_all_v3_1_symbols_7ARACNE_FAe-Unnamed_580
Genes (97): ADCK1, AGTR2, AP4M1, APOBEC3B, APP, AZU1, BCL11B, BCL6, CALCA, CANX, CBL, CCT6A, CD83, CDNF, CIRBP, CNOT7, CNOT8, COL4A2, COL5A1, COMMD3, COX11, CPE, CPSF4L, CTSD, DDX18, DLX1, EEPD1, ERMARD, ETS2, FBLN1, FBXL20, FUBP1, GCNT2, GPC4, H2BC21, HBEGF, HNRNPK, HOMER3, IGSF8, ING3, INPP5F, KCNT1, KHDRBS1, L1CAM, LARS1, LCMT2, LMO4, MACROH2A2, MAP7, MICAL3, MRPL15, MT1M, NEK1, NETO2, NHERF1, NKD1, NR4A1, NRG1, OASL, OSBPL3, P2RY4, PCDH9, PCNX2, PGAP2, PHTF2, PIK3R2, PKM, POLR2E, POLR3K, PRKAR1B, PROCR, PRPF40A, PSMD3, PSMG3, PTX3, RAC2, RBPJL, RTN3, RXYLT1, SERTAD1, SHMT1, SLC17A5, SLC26A3, SPCS1, SRSF6, ST3GAL2, THNSL2, TMC4, TMEM158, TMEM184B, TMOD3, TNC, TNFRSF8, TRA2A, U2SURP, WDR48, XRCC5

Column: 1476-4598-12-70-S6.xlsx-c2_all_v3_1_symbols_7ARACNE_FAe-Unnamed_581
Genes (94): AARS1, ACAD8, ACYP2, AHNAK2, AOC2, ARMCX2, ARNT, CD48, CEBPG, CFB, CIRBP, CLDN11, CTSF, DNAAF2, DNAJA1, DOCK7, DUSP18, ECI1, EME2, FAR2, FUBP1, FUCA1, GAP43, GNG10, GRN, HAUS3, HMCES, HNRNPK, HSF4, IFNGR1, IGBP1, IL17RC, INIP, ISCA2, KCNQ1, KMT5A, KRTAP19-5, LPAR3, MAP2, MAP3K7CL, MCM4, MLLT3, MLXIP, MPHOSPH9, MYO1B, NDUFA1, NLN, NOG, NPL, NUP85, OVOL1, P2RY6, PARD3, PARP9, PBX2, PEG10, PFN2, PLCB2, POU4F1, PPT2, PSMD4, RHOB, RPL27, RPS3A, RRS1, SACK1F, SCOC, SEC24D, SHTN1, SLA2, SLC7A2, SMAP2, SMARCB1, SNCB, SORL1, SPATA6, SRSF2, ST6GALNAC4, STAMBPL1, STK3, SYNE1, TBX3, TGFB1I1, TMEM123, TMEM179, TPI1, TRIM22, UNK, UQCRC1, USP18, USPL1, VARS1, ZNF232, ZNRD2

Column: 1476-4598-12-70-S6.xlsx-c2_all_v3_1_symbols_7ARACNE_FAe-Unnamed_582
Genes (94): ACOT13, AKR1B15, ALG14, ANAPC10, ATP5F1E, ATP5PB, ATP6V0B, BARHL2, C3orf52, CALU, CCNF, CDC27, CDK4, CDKL3, CDKN3, CKLF, CYTH2, DEPDC7, DNAJA4, DPY19L1, DRC7, ENO2, EPB41, EPS15, EPSTI1, F7, FANCC, FANCI, FBXO3, GAGE2A, GFI1, GSC2, HDAC2, HDDC2, HEXD, HNRNPF, HP1BP3, HSPA2, IPO5, ISG15, KCNJ6, KDM5B, LDLRAP1, M6PR, MAGEA3, MAP4, MAPK8, MIS18A, MSX1, MYLIP, MYNN, NFIX, NME1, NPAP1, NPTX2, P2RY11, PARP10, PBK, PDCD5, PFKP, PIP, PLCB3, POLR2I, PPT2, PSMD5, PYCR1, RAB25, RP2, SCUBE1, SERPINB4, SET, SIPA1L1, SLC25A13, SNAI2, SORL1, SPMIP10, SPON2, SSTR1, STX3, TCP1, TIMELESS, TMEM185A, TMEM245, TRAPPC8, TRIB1, TRIML2, TRIO, TRIQK, TUSC3, ULK1, VAMP2, ZNF215, ZNF410, ZNF444

Column: 1476-4598-12-70-S6.xlsx-c2_all_v3_1_symbols_7ARACNE_FAe-Unnamed_583
Genes (94): ABHD1, ALG9, ALKBH2, AMELX, ANKRD49, AP1M1, APMAP, ARID1B, ASH2L, BARHL2, BCAR1, BPNT1, BRI3BP, CEP295, CMTM3, CNNM1, COL17A1, CX3CR1, CYRIB, DDX3X, DSG2, DUOXA1, ECHS1, EHMT1, EME2, ETV5, FADS2, FERMT2, FMNL2, GAL, GJB2, GTPBP4, HAUS3, HEXA, HMMR, HORMAD1, ID3, JUP, KCNK2, KDM8, KMT2E, LPL, MFAP1, MGAT4B, MRPL39, MRPS25, MTIF2, MYBPC3, MYH2, NAGPA, NME1, NOP16, NUP107, OLIG1, OR5P2, OR8U8, OSBPL2, PAIP2, PDZK1IP1, PGAP2, PHLDB3, PLCB4, PML, PNPT1, PPOX, PSMC3IP, PTMA, PTPN14, PTTG1IP, QSER1, RAB18, RBPMS, SEC16B, SFSWAP, SGCE, SLC25A10, SLC27A3, SLC4A1AP, SLC7A11, SNRPN, SSC4D, TBL3, TMEM50A, TPK1, TPST2, TRMU, TSPOAP1, TUG1, TXNIP, VBP1, XPO7, YJU2, YPEL1, ZNF212

Column: 1476-4598-12-70-S6.xlsx-c2_all_v3_1_symbols_7ARACNE_FAe-Unnamed_584
Genes (93): ABHD10, AGXT, AK3, ANTXR2, ANXA4, ARHGAP4, ATP5PD, BUB3, CAMK2N2, CCDC47, CD24, CENPA, COPA, DDX10, DLGAP2, DOK7, DSC2, EGFL8, ERGIC1, FAM76B, FBXL20, FBXO9, FHL2, FZD8, GAPDH, GATA2, GATC, GCNT1, GLRX3, GPAA1, HMGB3, HOXD1, HSF4, ICMT, IGFBP7, IL10RA, IL9, JMJD7-PLA2G4B, KCNK13, KIF5B, KRT20, LARP1, LGMN, LINGO3, LRRC31, LSR, MED24, MFSD6L, MOB1A, MTF2, NAA38, NT5C, NUP98, OCA2, OR8U9, ORMDL2, P4HA1, PDCD7, PDE8A, PISD, PITPNM1, POLRMT, PPP1R7, PSMC2, PSMD7, PVR, RAB1A, RAPGEF4, RFC4, RNF126, RNF31, S1PR5, SECISBP2L, SELENOP, SERPINF1, SLC15A2, SLC31A1, SLCO5A1, SOCS6, SP9, TLCD1, TMEM186, TMPRSS2, TMTC2, TONSL, TUBE1, TUSC2, UBE2D3, USP24, VPS35L, ZNF319, ZNF419, ZNF436

Column: 1476-4598-12-70-S6.xlsx-c2_all_v3_1_symbols_7ARACNE_FAe-Unnamed_585
Genes (91): ABCF1, ABCG1, ACYP1, ADRB3, ANP32B, ANPEP, AQP6, ARMH4, ARPC3, ATR, BCAT1, BLK, BRINP3, C16orf54, CCNB2, CD86, CDH11, CEP19, CHMP5, CSTF3, DCDC2B, DGKE, DTL, EBP, ECM2, ENPP4, ENTREP1, EPRS1, ERI1, ERMARD, GHR, GHSR, GJA1, GSX1, GTPBP4, H4C5, HAS3, HDDC3, HIF3A, HSPA1L, IER3, IGBP1, IGF1R, ING2, KIAA0319L, LY96, MAP2K6, MASP1, MRPS25, MXD4, NUSAP1, OPN1SW, OR9G9, ORC1, OSBP, PACRGL, PGF, PJA1, PKP2, PLXNB1, PNLIPRP2, PSMD8, RAD54B, RALA, RND1, RPS4X, S100A5, SASS6, SEC63, SEMA7A, SERINC1, SHMT2, SHTN1, SLC35F6, SNRPA1, SRSF2, SRSF7, STXBP1, THBD, TMEM107, TMEM216, TMEM80, TMOD1, TRIP13, TTK, UGT8, USP10, USP6NL, VPS39, VSX2, WEE1

Column: 1476-4598-12-70-S6.xlsx-c2_all_v3_1_symbols_7ARACNE_FAe-Unnamed_586
Genes (87): AAGAB, ACOT2, AMPD2, AP4B1, ARFGAP2, ARHGAP19, ARHGEF4, ARMC8, BAZ2A, BCHE, C1orf52, CACNA1E, CCPG1, CCRL2, CDCA8, CHD9, CHEK2, CISH, COA5, CP, CRIM1, CTNND1, CTSD, CYTH1, DUSP14, DVL1, ERICH5, ERP44, FAM43B, FBXO7, GATA2, GEMIN4, GGA2, HMGA2, IFT80, IL34, IRGM, KCNK5, KRTAP5-9, LMNB1, MAOB, MBNL1, MMD2, NFKBIZ, NMNAT2, NPY2R, NTF3, NUP58, P2RY8, PACRGL, PALD1, PALM, PGAP1, PGAP6, PIGC, PKMYT1, PLA2G2A, PLCG2, PLEKHG3, PMCH, PPIB, PPP1R18, PRR16, PSG4, PSIP1, PSMD9, PSTPIP1, RAF1, RGS11, RHOA, RNASEH2A, RNGTT, SCGB2A1, SCOC, SDF2L1, SLC16A5, SLC7A5, TAP1, THBS4, THRA, TSPAN2, TTLL6, TUBD1, UCHL3, UMPS, YIPF4, ZIK1

Column: 1476-4598-12-70-S6.xlsx-c2_all_v3_1_symbols_7ARACNE_FAe-Unnamed_587
Genes (86): ACTL6A, ADM, ANKRD11, ARF4, ARHGEF3, ATE1, B2M, BCAN, CD44, CDK13, CFD, CGA, CHD3, COPS2, COX5A, CPA3, CPB1, CSRNP1, CTRB1, CYP11A1, DEF8, DLG5, DNAAF2, DNMT1, EFNA5, EIF2AK3, ELAPOR1, EPS8, ERGIC3, ESRRA, FAM217B, FH, GET3, GNAQ, GUCY1A1, GZMB, H1-4, HCCS, HSPA1B, HVCN1, IL1RAP, KCNJ8, KCNT1, KIAA1586, KIF15, KIF20B, KIFC1, LAGE3, MBD3, MLLT1, MOB3C, MYH9, MYO1E, NELL2, NFIL3, NR2C1, NUCLEOLIN, ONECUT3, OTOP1, OTUD7B, PCBD1, PIEZO2, PNOC, POLR2B, PPM1B, PTPRO, RIN3, RPS13, RSPO3, SFRP2, SGCE, SLC25A13, SLC66A2, SLC7A11, SLF1, SMARCE1, SMURF1, SNAI3, TGFB1I1, TTBK2, USP30, VPS39, VRK2, WDR35, ZFP36, ZSCAN29

Column: 1476-4598-12-70-S6.xlsx-c2_all_v3_1_symbols_7ARACNE_FAe-Unnamed_588
Genes (93): AP3S1, ATAD2, CARD9, CASP2, CBX3, CBX7, CCR1, CDK13, CDK5R2, CEP112, CHMP1B, CHST12, CLEC3A, COL13A1, DDHD2, DHH, DKC1, DLG1, DUT, EMILIN2, ERO1A, FADS2, FAM47B, FGF5, FRS2, GAA, GABRP, GJB3, GLA, GNG12, GSX2, H2BC3, HAS2, HK2, HNRNPLL, HSPB6, IBA57, IL27RA, INSIG1, INVS, ITGB6, KIF14, KSR1, LAT, LIN28B, MANBA, MAP3K5, MRFAP1L1, MRPL34, MSR1, MTREX, NANP, NUDT1, NUP153, P2RY13, PARP1, PCSK5, PCTP, PIM2, PLPP2, PMPCB, POLD4, PPARG, PRDX4, PROSER2, PSMD10, PSPH, RABEP1, RFLNB, RNF103, ROBO4, SAFB2, SIDT2, SLC25A24, SPAG5, SPDL1, TACC1, TDRD1, TJP3, TMED10, TMEM81, TNFAIP8, TPST2, TRIM25, TRIP13, TSPAN3, UBE2D3, VEGFC, VPS8, ZBTB16, ZFYVE28, ZNF148, ZNF473

Column: 1476-4598-12-70-S6.xlsx-c2_all_v3_1_symbols_7ARACNE_FAe-Unnamed_589
Genes (91): ABI1, ALDH2, ALG9, AMMECR1L, ARHGAP9, ASPH, ATP8A2, BRCA1, C2orf69, CAMK1D, CARD10, CASP2, CASP6, CDCA7, CEBPD, CENPM, CEP72, CEP95, CHRNB2, COL11A1, COL1A1, COL21A1, CSF2RB, CUL5, CXCL1, DHX29, DNAAF1, ETFA, FHIT, FKBP15, FTO, FUCA1, FXYD3, GGTLC2, GNG2, GNPNAT1, GPN1, GPX7, GXYLT1, HBP1, HEBP1, HIVEP3, HNRNPA0, IFIT1, IL36G, INO80E, JUN, KIRREL3, LGALSL, LINGO3, LMO2, LRIF1, MCL1, MFSD1, MYBPC1, MYLK, NAA11, NAGA, NAGPA, NKTR, NKX2-6, NOP14, NPR3, PABPC4, PELI2, PKP2, PLK1, POU3F4, PRKAA2, PSMD8, PUM1, RAN, RGS9BP, RNF175, RYR1, SELENOV, SLC46A1, SLCO4A1, SORT1, SPHK1, TAL1, TM6SF1, TMEM67, TOM1L1, TRIO, TXLNG, VDAC3, ZC2HC1A, ZNF195, ZNF560, ZNF655

Column: 1476-4598-12-70-S6.xlsx-c2_all_v3_1_symbols_7ARACNE_FAe-Unnamed_590
Genes (91): AP2A1, APH1A, ARL4A, ASCL2, ATG16L1, BAD, BCAR3, BNIP1, CAMKK2, CBX1, CLDN1, CPQ, DGCR2, DHRS9, DMD, DNAJC25, DNAJC9, DSP, EDN1, EMB, EVI2A, FADS1, FAM53B, FBLN1, FCRLA, FRAT1, FSAF1, GATA3, GOLPH3L, GON4L, HAS2, HIPK3, IGF2BP2, ITGA9, KLK5, KY, LLPH, LNPEP, MFHAS1, MROH1, MSH6, MYO1B, NAPA, NCBP2, NCKAP1L, NDUFA1, NIPAL1, NME7, NT5C1A, OGA, OTUD7A, PCNT, PDE11A, PDHA1, PELI1, PITX1, POMC, PRDM12, PRLR, PRXL2B, PUS3, RAB11FIP2, RAPGEF2, RBPJ, REV3L, ROS1, RRM2, RYBP, SC5D, SMYD5, STX10, TARS3, TCERG1, TFEC, TIMP2, TIMP4, TMED7, TMEM245, TRIM33, TUBB4B, TUFM, UQCRB, USP16, UTP6, WAC, WARS1, WDR38, WEE1, WFDC1, ZNF106, ZNF326

Column: 1476-4598-12-70-S6.xlsx-c2_all_v3_1_symbols_7ARACNE_FAe-Unnamed_591
Genes (92): ACTB, ADAM8, ALDOC, ANKLE2, ARID4A, ARPC5, BRINP3, BUB1B, CACHD1, CARHSP1, CCK, CHRNE, COCH, COL6A2, CYTL1, DDX11, DLGAP4, DLST, DMAC1, DMRT2, DPYSL2, DUSP9, EED, EHBP1L1, FBXO4, FGD6, FGF17, GINS3, H1-4, H3C4, HCCS, HLA-DOB, IRF8, ISCA1, KCNB1, KCTD9, KIF22, KLHL21, LAGE3, LEO1, LMAN1, MAPK8, MED17, MED6, MITF, MVP, MYBPH, NLN, NUDT4, OR10P1, OSR1, PAGR1, PCNA, PHF10, PHYHIPL, PPBP, PRC1, PRDX4, PRLH, PSMA3, PSMD11, PTGFR, PWP2, SAT1, SCNN1G, SDC4, SLC44A3, SLC5A6, SLC9A1, SLPI, SNRNP70, SNX5, SREBF2, SRSF11, SULT2B1, TARBP1, TEFM, THEMIS, TMEM82, TOMM40L, TOP1, TP53I3, TTC14, TTC21B, TTC3, TTLL4, TUBB3, UCN, VNN1, VPS25, ZBTB7B, ZNF593

Column: 1476-4598-12-70-S6.xlsx-c2_all_v3_1_symbols_7ARACNE_FAe-Unnamed_592
Genes (92): ABCB11, ACTR6, ANTXR2, APEX1, ARL4A, ATL3, ATP1B1, AVP, BMP8B, BSN, C1QL3, CCDC121, CCDC15, CD34, CDC73, CDKN2A, CDKN3, CIP2A, CLCN6, CLK1, COQ3, COQ7, CTSV, DGKD, DOCK8, ELOC, ESAM, ETHE1, F2RL2, FOXC2, FYCO1, FYN, GAL, GOLGA8A, GOT1, HOXC6, IDI1, IFIT5, IFT56, ILF3, ITPR1, ITPRIPL2, KAT2A, KCTD11, KEAP1, KRT34, LAMA5, LDOC1, LSM2, MAB21L1, MAP4K4, MCU, METTL25B, MICA, MRPL3, MSH6, NR3C1, NUSAP1, OR2B6, PALB2, PDGFB, PHKG1, PHTF2, PIF1, PIP5K1B, PPFIBP2, PSMD12, RAB33A, RAD17, RARS2, RPL22, RPL37, RPN1, SCN9A, SET, SLC25A12, SLC31A1, SOCS1, SRP9, SSBP1, SSX1, TAF8, TCF3, TEF, TMSB15A, TP53BP2, TRMT5, TXNDC12, UCHL5, USP6, WNK4, WNT3A

Column: 1476-4598-12-70-S6.xlsx-c2_all_v3_1_symbols_7ARACNE_FAe-Unnamed_593
Genes (90): ACAD8, ADSL, ARF5, ARHGDIB, ARHGEF4, ARHGEF7, ATG3, AVPR1A, BARD1, C4BPB, C5, C8orf33, CCDC3, CDK2AP1, CEBPD, CH25H, CITED2, CLP1, COBLL1, COL7A1, COX7C, CSF1R, CST3, DARS1, DBI, DCTN3, DIO1, EARS2, ENC1, ENO1, FCHO2, FOXG1, GLRB, GLRX, GON7, GOPC, HDIP1, ITGB1, ITPKB, KLHL7, KRAS, LCP1, LMNA, MCM3, MEIS1, MINDY2, MLXIP, MRPL23, MT1B, MX2, NCDN, NEDD4, NUDT15, OPN3, OXR1, PANK3, PATJ, PDHA1, PDLIM2, PHOX2B, PIP4K2B, PLXNA2, POU4F2, PPEF2, PPIC, PPP2R5E, PSMD13, PTGR3, RIPOR1, RPS24, RXFP3, SAMD8, SHC1, SHISA3, SLC26A6, SLC28A3, STEAP3, TBKBP1, TCF7L1, TDRD12, TEX261, TOMM40, TRIM69, TRIP13, UBN1, YME1L1, ZFPM1, ZNF230, ZNF544, ZNF593

Column: 1476-4598-12-70-S6.xlsx-c2_all_v3_1_symbols_7ARACNE_FAe-Unnamed_594
Genes (92): ADCY9, ALG1, ALKBH5, AMIGO2, AMOTL2, ANAPC10, ANK3, AVPR1B, B2M, BAD, BCL2L15, BLOC1S6, CA6, CASP4, CCDC6, CCK, CDH7, CDK20, CEBPB, CLDN14, COG5, DBR1, DEPTOR, DICER1, DRAM2, DUSP23, ELAVL2, ENTREP3, EPB41L4A, EPS8, GART, GEMIN6, GGT1, GPR12, HIPK3, HMG20A, HNRNPUL2, HRK, HS3ST5, IL10RA, IL11, IRAK1, KIFBP, LGI3, LHFPL2, METTL8, MID1IP1, MORC3, MRPL39, NGLY1, NREP, PDE1A, PENK, PFDN6, PHB2, PHYHD1, PIGF, POU2AF1, PRDM16, PTPRN2, RAD51AP1, RAD54L, RASA3, RBM39, RDM1, REST, RFX5, RHBDD3, RNF11, SEC24D, SEC61A2, SEMA3C, SGK1, SGPL1, SHISAL1, SNX13, SNX5, SPDEF, SPEF1, SRCIN1, SRSF11, TAOK2, TAX1BP1, TGDS, TLR3, TM6SF1, TMEM109, TMEM41A, UBE4A, UPP1, ZNF276, ZNHIT3

Column: 1476-4598-12-70-S6.xlsx-c2_all_v3_1_symbols_7ARACNE_FAe-Unnamed_595
Genes (92): ADAM10, AK4, AKR1B10, ALCAM, ARF4, ARFIP1, ATPSCKMT, BIRC3, C1QTNF1, C3orf80, CBX3, CEBPZ, CGA, CHAC1, CHEK1, COL27A1, CPQ, CRAMP1, CSNK1A1, DDX56, DHX15, DPAGT1, DRD3, DYNC1LI1, E2F2, EARS2, FBN2, FECH, FEM1B, FGF9, GNA13, GPR162, GUCY1A1, GYPC, HNRNPK, HPGD, IFRD1, IGBP1, ITGA6, ITPR3, KCNQ5, KCP, KCTD20, KIF11, LAMA4, LBR, LEAP2, LYSMD3, MAN1A1, MAP3K1, MBOAT2, MTAP, MTOR, MTRF1, MYL12A, MYO6, NCS1, NEU1, NFIA, NOLC1, NPPC, OR10V1, P3H1, PDE2A, PHEX, PHTF2, PLAU, POLR3A, PPY, PSEN1, PSME1, RABEP1, RBBP6, RGS11, SEC61A2, SEMA6D, SEMA7A, SESN1, SLC11A2, SLC7A6, SLC9A6, SORBS3, SPMIP9, SPRED1, ST3GAL2, SUPT4H1, TBC1D5, TBC1D8B, TEFM, TLK1, TTC39C, YIPF1

Column: 1476-4598-12-70-S6.xlsx-c2_all_v3_1_symbols_7ARACNE_FAe-Unnamed_596
Genes (89): ABHD2, ACVR1, ADAM10, ALMS1, ANKRD39, APPBP2, ATOH8, ATP6V0A1, AVPR2, BDH1, BLOC1S2, BRCA1, BUB1, CA2, CIT, CNBP, CSPG4, DGKG, DISC1, DLGAP5, DMRT1, DPEP1, DRD5, EHF, EIF1AX, ELAPOR1, EPCAM, EVA1C, FAIM, GALC, GALNT10, GEM, GGACT, GPRC5B, GPSM1, HPRT1, HS1BP3, ID2, IFIH1, IRS2, ITIH5, JKAMP, KLK6, LIPG, MAFB, MCRS1, MED21, MNS1, MPV17, MYH9, NHP2, NPAS3, NR4A3, PALS1, PCNA, PCSK5, PNPT1, POP4, POU3F3, PPP2R2C, PRR11, PSME2, PTMA, PTPN13, QRICH1, RAB28, RAI1, RAN, RET, RPL13, RPP30, RPUSD1, SERPINB5, SERPINF1, SLC27A2, SLC7A5, SMAGP, STAM, TBK1, TRMT10C, TSC2, TSC22D1, TSHR, U2SURP, USP1, USP36, WNT16, ZNF43, ZRSR2

Column: 1476-4598-12-70-S6.xlsx-c2_all_v3_1_symbols_7ARACNE_FAe-Unnamed_597
Genes (88): ACKR1, AMIGO2, AP1G2, ARHGAP28, ARHGEF28, ARHGEF3, ASIC2, C1QTNF8, CACTIN, CALU, CBLB, CBR3, CCDC88A, CDKN1A, CENPM, CHEK1, CRB3, CYP26A1, DBR1, DCTN6, DGKA, DHODH, EARS2, EBNA1BP2, EEF1D, ELMOD1, EXT1, FASTKD2, GBP4, GNA14, GNL1, HMCN1, IMMT, INCENP, ITIH5, KCNC1, KIF20A, KIZ, KLC1, KLC4, KRT75, LGALS3, MAGED1, MAP3K1, MCOLN3, MMP11, MTOR, NADK2, NFIC, NIP7, NTPCR, NXT2, PARG, PDE2A, PDE3A, PLCB4, PLEKHA2, POLR3A, PPP1R3F, PPP2R5C, PSG6, PTAFR, PUS1, RAD51, RAG1, RER1, RIDA, RNF17, RPTOR, RUFY1, SGO2, SLC1A4, SLC7A6, SLITRK1, SOX12, SPATA2, THOC2, TJP1, TMEM80, TMOD2, TSPAN8, TTC32, TYMS, UBXN7, VASP, VCL, ZBTB3, ZNF367
